Source: Rummagene, which extracts columns of genes from supplementary tables. Genes are given as human symbols even where the study used another organism, and not in the table's order.

Genes (7): ATM, NHEJ1, PARP1, PRMT5, UBE2I, UCHL3, XRCC1
Column: genes-10-00897.nxml--Protein

Paper: PMC6895789
